Paper: PMC4416191 (part 15 of 15)
Gene lists read by software from the paper's tables and supplementary files (Rummagene). Names were converted to human gene symbols, whatever the organism studied; row order is not kept.

Column: 1471-2164-16-S4-S1-S5.xlsx-summary_LAML-ceRNA
Genes (2287): AARS1, AASDHPPT, ABAT, ABCA1, ABCA3, ABCA8, ABCD3, ABCE1, ABCF1, ABCG2, ABHD10, ABHD11, ABHD3, ABHD4, ABI1, ABITRAM, ABL1, ABLIM1, ACAA2, ACACA, ACAD8, ACADM, ACAT1, ACAT2, ACBD3, ACLY, ACO1, ACP1, ACP2, ACSBG1, ACSL1, ACSL3, ACTMAP, ACTN1, ACTR1A, ACTR1B, ACTR2, ACTR6, ACVR1, ACYP2, ADA2, ADAM9, ADD1, ADD3, ADGRA3, ADGRB3, ADGRG1, ADGRL3, ADGRL4, ADH5, ADI1, ADIPOR2, ADM, ADNP, ADNP2, ADPGK, ADSS2, AFTPH, AGK, AGL, AGO1, AGPAT1, AGPAT5, AHCY, AHCYL1, AHR, AK1, AK2, AKAP11, AKAP12, AKTIP, ALCAM, ALDH3A2, ALDH7A1, ALG6, ALG9, ALKBH1, AMD1, AMFR, AMOTL2, AMPD2, ANK2, ANKMY2, ANKRA2, ANKRD10, ANKRD11, ANKRD17, ANKRD27, ANKRD46, ANKRD49, ANKRD6, ANOS1, ANP32E, ANXA4, ANXA6, ANXA7, AOPEP, AP1G1, AP1S2, AP2A2, AP2B1, AP2M1, AP3D1, AP3M2, AP3S2, APBA2, APH1A, APLP2, APMAP, APOLD1, APP, APPBP2, APPL1, APPL2, APTX, AQP1, AQP4, ARCN1, AREL1, ARF1, ARF3, ARF6, ARFGAP3, ARFIP2, ARHGAP12, ARHGAP17, ARHGAP29, ARHGAP5, ARHGEF18, ARHGEF2, ARHGEF3, ARHGEF6, ARHGEF7, ARID1A, ARID5B, ARL1, ARL4A, ARL4C, ARL5A, ARMC1, ARMCX3, ARNT2, ARPC1A, ARPC3, ARPC4, ARPC5L, ASAH1, ASCC3, ASH2L, ASRGL1, ASTN1, ASXL2, ATF1, ATF3, ATG12, ATG5, ATP10D, ATP1A2, ATP1B2, ATP2A2, ATP2B1, ATP2B4, ATP2C1, ATP5MJ, ATP6V0E1, ATP6V0E2, ATP6V1A, ATP6V1B2, ATP6V1D, ATP6V1E1, ATP6V1G2, ATP9A, ATRX, ATXN1, ATXN10, ATXN2, AUH, AUTS2, AZIN1, B3GAT1, B4GALT5, BACE1, BAG1, BAG5, BAMBI, BASP1, BAZ1B, BAZ2B, BBS1, BBS10, BBS4, BCAS2, BCKDK, BCL10, BCL2L13, BCL6, BCL7B, BCLAF1, BDH2, BECN1, BET1, BEX4, BFAR, BID, BIN1, BIRC2, BLCAP, BLMH, BMAL1, BMERB1, BMI1, BMPR1A, BNIP3, BPGM, BPTF, BRD2, BRD3, BRD4, BSCL2, BSDC1, BTAF1, BTBD1, BTBD3, BUB3, BUD23, BZW1, C11orf58, C11orf68, C1D, C1S, C1orf174, C1orf216, C2CD5, C2orf42, C3AR1, C5orf15, C5orf22, C6orf120, C6orf62, C8orf33, C9orf78, CA12, CA2, CAAP1, CAB39, CACYBP, CADM1, CALCOCO2, CALD1, CALM1, CALM3, CALR, CALU, CAMLG, CAMSAP2, CAND1, CANT1, CANX, CAP2, CAPRIN1, CAPRIN2, CAPZA1, CAPZA2, CAPZB, CARHSP1, CASC3, CASD1, CASK, CASP3, CAST, CAT, CAV1, CAVIN1, CBFB, CBR4, CBS, CBX1, CBX3, CBX5, CBX6, CBY1, CCDC28A, CCDC47, CCDC59, CCDC86, CCDC92, CCL2, CCN1, CCN2, CCNB1, CCNC, CCND2, CCND3, CCNG1, CCNL1, CCT6A, CD151, CD163, CD164, CD2BP2, CD302, CD44, CD46, CD47, CD53, CD58, CD59, CD83, CD93, CDC23, CDC25B, CDC42, CDC42BPA, CDC50A, CDH11, CDH2, CDIPT, CDK2AP2, CDKN1A, CDKN1B, CDKN2AIP, CDS2, CDV3, CDYL, CEBPG, CELSR2, CENPF, CENPU, CEP170, CEP350, CEP57, CEP68, CEPT1, CERK, CERT1, CES2, CHCHD3, CHCHD7, CHD1, CHD9, CHFR, CHL1, CHMP1B, CHMP2B, CHMP7, CHORDC1, CHST10, CHST12, CHST2, CHSY1, CIAO1, CIAPIN1, CIRBP, CISD1, CKAP2, CKAP4, CKS1B, CLASP1, CLASP2, CLCN3, CLDND1, CLEC2B, CLIC4, CLINT1, CLIP2, CLK4, CLN5, CLSTN1, CMTM6, CNDP2, CNIH1, CNOT2, CNOT7, CNOT8, CNP, CNTNAP1, COASY, COBL, COG2, COG5, COIL, COL1A2, COL3A1, COL4A1, COL4A2, COL4A5, COL5A2, COL6A3, COLEC12, COLGALT2, COMMD10, COMMD3, COMMD8, COMMD9, COMT, COPA, COPS2, COPS4, COPS6, COPS7A, COPS8, COPZ1, COQ10B, COQ2, COQ9, CORO1C, CORO2B, COTL1, COX11, COX7A2L, CP, CPD, CPNE1, CPNE3, CPSF4, CPSF6, CRBN, CREB3L2, CREBL2, CREG1, CRIM1, CRK, CRLF3, CRMP1, CRNKL1, CROT, CRTC3, CRY1, CRYZ, CRYZL1, CS, CSDE1, CSE1L, CSF1R, CSK, CSNK1A1, CSNK1D, CSNK1E, CSNK1G2, CSNK2A1, CSNK2A2, CSRP1, CSTF3, CSTPP1, CTBP2, CTCF, CTDSP1, CTDSP2, CTNNA1, CTNNA2, CTNNBIP1, CTNND1, CTNND2, CTR9, CTSA, CTSK, CTSO, CTSS, CUL1, CUL2, CUL3, CUL4A, CUL5, CX3CR1, CXADR, CXCL10, CXCL14, CXCR4, CYB5A, CYB5B, CYB5R1, CYB5R4, CYBC1, CYBRD1, CYFIP2, CYP51A1, CYREN, CYRIB, CZIB, DAAM1, DAAM2, DAB2, DAG1, DAP, DAP3, DARS1, DAZAP1, DAZAP2, DBF4, DBN1, DCK, DCLK1, DCN, DCP1A, DCP2, DCPH1, DCTD, DCTN4, DCTN6, DCUN1D1, DDB1, DDHD2, DDIT4, DDOST, DDX17, DDX18, DDX21, DDX23, DDX3X, DDX42, DDX46, DDX47, DEGS1, DEK, DELE1, DENND4B, DENR, DEPP1, DERA, DERL1, DERL2, DEXI, DFFA, DHCR24, DHFR, DHRS3, DHX15, DHX40, DIABLO, DIMT1, DKC1, DKK3, DLAT, DLD, DLG5, DLST, DMTF1, DMXL1, DMXL2, DNAAF5, DNAJA2, DNAJA3, DNAJB1, DNAJB14, DNAJB6, DNAJB9, DNAJC15, DNM1L, DNPEP, DOCK4, DOK5, DPF2, DPM2, DPP3, DPP6, DPP8, DPY19L1, DPY19L4, DPYD, DPYSL3, DR1, DSE, DTNA, DTX4, DUSP1, DUSP14, DUSP22, DUSP6, DUT, DVL3, DYNLT3, E2F3, E2F6, EBAG9, ECHDC1, ECM2, EDNRB, EEIG1, EFCAB14, EFEMP1, EFHC1, EFHD1, EFHD2, EFNA1, EFNB2, EFS, EGFR, EGR1, EHBP1, EHD4, EI24, EID1, EIF1AX, EIF2AK1, EIF2AK3, EIF2S1, EIF2S2, EIF3A, EIF3B, EIF3J, EIF4B, EIF4E, EIF4EBP2, EIF4H, EIF5, EIF5B, EIPR1, ELAVL1, ELF1, ELMO1, ELMO2, ELOA, ELOB, ELOC, ELOVL1, EMC1, EMC8, EMP1, ENAH, ENC1, ENDOD1, ENO2, ENTPD6, ENTR1, ENY2, EP300, EPAS1, EPB41L2, EPCIP, EPHA4, EPM2AIP1, EPS15, EPS8, ERBIN, ERGIC2, ERLIN2, ERP29, ESF1, ETF1, ETFRF1, ETV5, EVI2A, EVI2B, EXOC1, EXT2, EXTL2, EZH2, F13A1, F2R, F3, F8, FADD, FADS1, FADS2, FAM107A, FAM111A, FAM120A, FAM131A, FAM222B, FAM32A, FAM53C, FAM89B, FAM8A1, FARP1, FBXL12, FBXL5, FBXL7, FBXO21, FBXO28, FBXO3, FBXO34, FBXO9, FBXW11, FBXW2, FCGR2A, FCGRT, FCHSD2, FDFT1, FDX1, FEM1C, FEN1, FEZ2, FHL1, FILIP1L, FIP1L1, FJX1, FKBP1A, FLNC, FLOT1, FMR1, FN1, FN3KRP, FNBP1, FNBP1L, FNBP4, FNDC3A, FNDC3B, FNDC4, FOS, FOXG1, FOXO1, FRYL, FSCN1, FSTL1, FTO, FUBP3, FUCA1, FUS, FUT8, FXR1, FZD3, FZD7, G3BP1, G3BP2, GAB2, GABBR1, GADD45A, GAL3ST4, GALNS, GALNT1, GALNT7, GANAB, GAP43, GAPVD1, GARRE1, GATAD1, GATAD2A, GATD3, GATM, GBE1, GBP1, GBP2, GCA, GCC2, GCLC, GCLM, GDI1, GDI2, GEM, GET1, GFAP, GFPT2, GGA1, GGNBP2, GGPS1, GHITM, GID8, GIMAP4, GINS1, GIPC1, GLB1, GLDC, GLG1, GLIPR1, GLRX, GLRX5, GLUD1, GMFB, GMNN, GNA12, GNAI2, GNAI3, GNB1, GNG12, GNG4, GNPDA1, GNS, GOLGA4, GOLGA5, GOLGA8A, GOLGB1, GOLM1, GOLPH3, GOLPH3L, GOLT1B, GORASP1, GORASP2, GOSR1, GOT1, GOT2, GPATCH8, GPBP1L1, GPD1L, GPI, GPKOW, GPNMB, GPR137B, GPR19, GPR37, GPRASP1, GPRC5B, GPX3, GPX7, GRAMD2B, GRB10, GRB2, GRIA2, GRPEL1, GRSF1, GSDME, GSK3B, GSPT1, GSPT2, GSTA4, GSTM3, GTF2A2, GTF2B, GTF2E1, GTF2E2, GTF2H1, GTF2H5, GTF2I, GTF3C1, GTF3C2, GYG1, GYS1, H1-0, H2BC21, HABP4, HACD2, HACD3, HADH, HADHA, HARS1, HARS2, HCCS, HCLS1, HDAC1, HDAC2, HDAC9, HDDC2, HDGF, HDGFL3, HDHD5, HDLBP, HEATR1, HECA, HECTD3, HEG1, HELZ, HERC2, HEXA, HGSNAT, HK1, HLA-DPB1, HLTF, HMBOX1, HMGB2, HMGB3, HMGCL, HMGCR, HMGN4, HMOX1, HNRNPA0, HNRNPC, HNRNPDL, HOMER1, HPRT1, HPS5, HRH1, HS1BP3, HS2ST1, HSD17B11, HSDL2, HSPA2, HSPA9, HSPB8, HSPBAP1, HSPH1, HYOU1, IBTK, ICE1, ICE2, ICMT, ID1, ID2, ID4, IDH1, IDH3A, IER2, IER5, IFI44L, IFIT5, IFNGR2, IFRD1, IFT57, IFT88, IGF2BP2, IGF2R, IGFBP3, IGFBP4, IGFBP5, IGSF3, IL10RB, IL13RA1, ILF3, IMMT, IMPA1, ING3, INHBB, INPP5A, INPP5F, INSIG1, INSIG2, INSM1, IPO9, IQGAP1, IRAK1, IRF9, IRS2, ISCA1, ISOC1, ITFG1, ITGA5, ITGA6, ITGB1BP1, ITM2A, ITM2C, ITPKB, ITPRID2, IVNS1ABP, JADE1, JAG1, JAK1, JAM3, JMJD1C, JOSD1, JPT1, JTB, JUN, JUNB, KANSL2, KBTBD11, KBTBD2, KCMF1, KCNJ16, KCNJ2, KCTD12, KCTD3, KCTD5, KDELR1, KDELR2, KHDC4, KHDRBS3, KHSRP, KIAA0232, KIDINS220, KIF13B, KIF1A, KIF1B, KIF2A, KIF3B, KIF5B, KIF5C, KIFBP, KLC1, KLF10, KLF2, KLF6, KLHDC3, KLHL2, KLHL21, KLHL23, KLHL9, KMT5B, KPNA1, KPNA2, KPNA3, KPNB1, KRAS, KRCC1, KRR1, KRT10, KYAT3, LAGE3, LAMC1, LAMP1, LAMP2, LANCL1, LANCL2, LAPTM5, LARP1, LARS1, LASP1, LBR, LDOC1, LEMD3, LEPROT, LEPROTL1, LETMD1, LHFPL2, LHFPL6, LIMA1, LIMCH1, LIMS1, LITAF, LMAN2L, LMO2, LMO3, LMO4, LPL, LRIG1, LRP1, LRP4, LRPAP1, LRPPRC, LRRC40, LRRC59, LRRC8D, LRRFIP1, LRRTM2, LSAMP, LSG1, LSM1, LSM12, LSM14A, LSM5, LTBP1, LUC7L, LUC7L2, LYN, LYPLA1, LYRM1, LYRM2, LYRM4, LYZ, LZTFL1, M6PR, MACF1, MACIR, MACROH2A1, MAD2L1, MAEA, MAFB, MAFF, MAGEF1, MAGI2, MAML1, MAN1C1, MAN2A1, MAN2B2, MANSC1, MAP1LC3B, MAP2, MAP2K1, MAP3K4, MAP4, MAP4K3, MAP4K4, MAP7D1, MAPK1, MAPK10, MAPK6, MAPRE1, MAPT, MARCHF2, MARCHF3, MARCHF6, MARCHF7, MARCKS, MARF1, MARK3, MARK4, MAT2A, MAT2B, MATN2, MBD1, MBD3, MBD4, MBNL1, MBP, MCAM, MCFD2, MCL1, MCM3, MCM6, MCTS1, MCUR1, ME2, MEA1, MED1, MED13, MED17, MED21, MED23, MED27, MED28, MED4, MEGF9, MEIS1, MEIS2, MEN1, MEPCE, METAP1, METAP2, MEX3C, MFHAS1, MFN2, MFSD1, MGAT1, MGLL, MGP, MGRN1, MID1, MID1IP1, MIEF1, MINPP1, MIS12, MKNK1, MKNK2, MKRN1, MKRN2, MLC1, MMD, MMP2, MMUT, MNT, MOAP1, MOB4, MOCS2, MORC3, MOSPD1, MOXD1, MPC1, MPC2, MPDU1, MPDZ, MPHOSPH6, MPP1, MRC2, MREG, MRFAP1L1, MRM2, MRPL11, MRPL15, MRPL17, MRPL19, MRPL22, MRPL24, MRPL28, MRPL34, MRPL35, MRPL42, MRPL49, MRPL57, MRPL9, MRPS10, MRPS11, MRPS14, MRPS16, MRPS18A, MRPS18B, MRPS2, MRPS27, MRPS35, MRPS7, MRTFB, MRTO4, MS4A4A, MS4A6A, MSMO1, MSN, MSRA, MSRB1, MSRB2, MSX1, MTCH2, MTCP1, MTDH, MTERF1, MTHFD2, MTMR1, MTMR2, MTMR4, MTMR6, MTMR9, MTREX, MTUS1, MXI1, MXRA5, MXRA8, MYC, MYCBP2, MYD88, MYDGF, MYH10, MYLK, MYO10, MYO1B, MYO6, NAP1L1, NAP1L3, NAP1L4, NAPA, NASP, NAT10, NAV2, NBN, NBR1, NCALD, NCAN, NCBP2, NCK2, NCOA1, NCOA6, NCOR1, NDE1, NDEL1, NDN, NDP, NDRG1, NDRG2, NDRG3, NDRG4, NDUFA10, NDUFA5, NDUFA9, NDUFC2, NECAP1, NECAP2, NEDD8, NEDD9, NEK4, NELL2, NETO2, NEU1, NFASC, NFE2L1, NFIB, NFIC, NFIL3, NGDN, NGLY1, NIBAN1, NID1, NINJ1, NIPSNAP1, NIPSNAP2, NISCH, NKAPD1, NKRF, NKTR, NKX2-2, NLGN1, NLGN4X, NME4, NOL8, NONO, NOTCH1, NOTCH2, NOVA1, NPC1, NPEPPS, NPLOC4, NPTN, NPTX2, NR2E1, NR2F2, NR3C1, NRAS, NRCAM, NREP, NRIP1, NRN1, NSF, NSFL1C, NSMAF, NSUN5, NT5C2, NT5E, NTRK2, NUAK1, NUCB1, NUDT11, NUDT3, NUDT4, NUP133, NUP153, NUP43, NUP54, NUSAP1, NXT2, OAZ2, ODR4, OGA, OGDH, OGFOD1, OMG, OPA1, OPTN, ORMDL2, OS9, OSBP, OSBPL11, OSBPL1A, OSBPL8, OSBPL9, OSER1, OSTM1, OTUB1, OXCT1, OXR1, OXSR1, P4HA1, P4HB, PA2G4, PABPN1, PACSIN2, PADI2, PAF1, PAFAH1B1, PAICS, PAIP1, PAK2, PALLD, PANK2, PAPOLA, PAQR3, PAQR4, PARN, PARP1, PARVA, PAX6, PBK, PBRM1, PBX3, PCDH17, PCDH9, PCLAF, PCM1, PCMT1, PCNP, PCYOX1, PCYOX1L, PDCD10, PDCD6, PDCD6IP, PDE4B, PDE6D, PDE8A, PDE8B, PDGFA, PDGFC, PDGFRA, PDHA1, PDHB, PDHX, PDIA6, PDPN, PDXDC1, PDXK, PDZD2, PEF1, PEG10, PELI1, PELO, PEPD, PER1, PEX12, PEX19, PEX3, PFKFB3, PFKM, PFKP, PGK1, PGRMC1, PGRMC2, PHB1, PHC1, PHC2, PHF1, PHF11, PHF2, PHF20, PHF21A, PHIP, PHKB, PHLDA1, PID1, PIGK, PIK3R1, PIN4, PINK1, PIP5K1C, PIPOX, PITPNA, PITPNB, PITPNC1, PJA1, PJA2, PKD2, PKIA, PKN2, PLAT, PLEKHA5, PLEKHB1, PLEKHB2, PLEKHF2, PLLP, PLOD1, PLOD2, PLP1, PLPBP, PLPP1, PLPP3, PLPPR4, PLS3, PLSCR3, PLSCR4, PMM1, PMPCB, PNMA1, PNMA2, PNN, PNO1, PNPO, PNRC1, PNRC2, PODXL, POGK, POGZ, POLA1, POLD3, POLDIP2, POLE3, POLI, POLR2E, POLR2F, POLR2H, POLR2J, POLR2K, POLR3B, POLR3K, POMGNT1, POP4, POSTN, POT1, POU3F2, PPA2, PPCS, PPIC, PPID, PPIF, PPM1D, PPM1G, PPME1, PPP1CB, PPP1R10, PPP1R11, PPP1R12A, PPP1R3C, PPP2CA, PPP2CB, PPP2R2A, PPP2R5C, PPP2R5E, PPP3CA, PPP3CB, PPP4R1, PPP6C, PRAF2, PRC1, PRDX3, PREB, PRELID3B, PREPL, PRKACB, PRKAG1, PRKAR1A, PRKAR2B, PRKD1, PRKDC, PRKRA, PRKRIP1, PRNP, PROM1, PROS1, PRPF4, PRPF40A, PRPS1, PRPS2, PRPSAP1, PRPSAP2, PRR13, PRRC1, PRUNE2, PSAT1, PSD3, PSEN1, PSIP1, PSMA5, PSMD10, PSMD3, PSMD5, PSMD7, PSMD8, PSMD9, PSME3, PSMF1, PSRC1, PTBP1, PTCD3, PTDSS1, PTK2, PTP4A1, PTPA, PTPN11, PTPN13, PTPN4, PTPRE, PTPRF, PTPRK, PTPRM, PTX3, PUM1, PUM2, PUS7, PXDC1, PXDN, PYGB, PYROXD1, QDPR, QKI, R3HDM2, R3HDM4, RAB11A, RAB14, RAB1A, RAB1B, RAB20, RAB21, RAB22A, RAB2A, RAB3GAP1, RAB3GAP2, RAB40B, RAB4A, RAB5A, RAB5B, RAB5C, RAB7A, RAB8A, RAB9A, RABGAP1, RABGEF1, RACGAP1, RAD1, RAD21, RAD23B, RAF1, RAI14, RALA, RALB, RALBP1, RALGDS, RALY, RAMP1, RANBP2, RANBP6, RANBP9, RAP1A, RAP1GDS1, RAP2A, RAP2B, RAP2C, RASA1, RASSF2, RB1CC1, RBBP4, RBBP6, RBBP8, RBL2, RBM12, RBM15B, RBM22, RBM23, RBM25, RBM26, RBM3, RBM34, RBM5, RBM7, RBM8A, RBMS1, RBX1, RCAN1, RCAN2, RCBTB1, RCBTB2, RCHY1, RCN1, RCN2, RDH11, RDX, REEP1, REEP5, REPIN1, RER1, RETREG2, RETREG3, RETSAT, REV1, REV3L, RFC2, RFK, RFTN1, RFX5, RGL1, RGPD5, RGS1, RGS19, RGS2, RGS5, RHEB, RHOBTB3, RHOC, RHOG, RHOQ, RHOT1, RIC8A, RIDA, RIN2, RIOK3, RIOX2, RIT1, RLF, RLIG1, RMDN1, RMI1, RNASEH1, RND3, RNF10, RNF103, RNF11, RNF111, RNF13, RNF138, RNF139, RNF14, RNF24, RNF34, RNF38, RNF4, RNF40, RNF44, RNF7, RNH1, RNPS1, RO60, ROBO1, ROCK1, RPA1, RPA2, RPL28, RPN1, RPP30, RPS6KA2, RPS6KC1, RRAGA, RRAGD, RRM2, RRS1, RSAD1, RSBN1, RSL1D1, RSRC1, RSRC2, RSU1, RTCA, RTF2, RTN1, RUBCN, RUFY1, RUFY3, RUSC1, RWDD2B, RYBP, S100PBP, SACM1L, SACS, SAE1, SALL1, SALL2, SAP130, SAP18, SAP30BP, SAR1A, SAR1B, SART1, SART3, SASH1, SATB1, SATB2, SCAMP1, SCARB2, SCCPDH, SCD, SCG5, SCIN, SCN3A, SCNM1, SCP2, SCRN1, SDC2, SDC3, SDC4, SDHAF3, SDHC, SDHD, SEC14L1, SEC16A, SEC22B, SEC23A, SEC23B, SEC24A, SEC24B, SEC24C, SEC61A1, SEC63, SEH1L, SELENOT, SEMA5A, SEPHS1, SEPHS2, SEPTIN10, SEPTIN11, SEPTIN8, SEPTIN9, SERBP1, SERINC3, SERP1, SERPINA1, SERPINE1, SERPINH1, SERTAD2, SESN1, SETD1B, SETD3, SETD5, SETX, SF1, SF3A1, SF3A3, SFPQ, SFXN1, SGCB, SGSM2, SGTA, SH2B3, SH3BGR, SH3BGRL, SH3BP4, SH3BP5, SH3GL1, SH3GLB1, SH3YL1, SHC1, SHMT2, SHOC2, SHQ1, SHROOM2, SHTN1, SIAH1, SIDT2, SINHCAF, SLA, SLBP, SLC11A2, SLC12A7, SLC16A1, SLC1A2, SLC1A4, SLC20A1, SLC24A3, SLC25A12, SLC25A13, SLC25A32, SLC25A36, SLC25A38, SLC25A4, SLC25A44, SLC25A46, SLC26A2, SLC2A1, SLC2A10, SLC30A9, SLC31A1, SLC31A2, SLC35A5, SLC35D2, SLC35E3, SLC38A1, SLC39A1, SLC39A14, SLC39A6, SLC41A3, SLC4A4, SLC6A1, SLC7A5, SLC9A6, SLTM, SMAD1, SMAD2, SMAD4, SMARCA4, SMARCA5, SMARCC2, SMARCE1, SMC4, SMC5, SMC6, SMIM7, SMNDC1, SMS, SMURF2, SMYD2, SNAP25, SNAP29, SNN, SNRK, SNRPB2, SNRPD1, SNRPD3, SNRPE, SNU13, SNW1, SNX10, SNX11, SNX19, SNX2, SNX27, SNX4, SNX5, SNX6, SOBP, SOCS2, SOD2, SON, SORD, SORL1, SOX11, SOX2, SOX4, SOX9, SP3, SPAG9, SPART, SPECC1L, SPEN, SPG11, SPG21, SPG7, SPIN1, SPOCK1, SPOP, SPRY1, SPRY2, SPRY4, SPTLC1, SPTSSA, SQSTM1, SRP19, SRP72, SRPK2, SRPRA, SRPRB, SRPX, SRR, SS18L1, SS18L2, SSBP2, SSPN, SSR1, SSR3, SSRP1, ST13, STAG1, STAG2, STAM, STAMBP, STAT1, STAT3, STAU1, STEAP3, STK17A, STK24, STK25, STK38L, STK39, STMN1, STOM, STON1, STX12, STX18, STXBP1, SUCLG2, SUCO, SUMO1, SUMO3, SUMO4, SUPT16H, SUPT4H1, SUPT7L, SUSD6, SUZ12, SV2A, SWAP70, SYF2, SYNCRIP, SYNE2, SYNGR2, SYNJ2BP, SYPL1, SYT11, TAF11, TAF15, TAF2, TAF7, TAGLN, TAGLN2, TANK, TAOK3, TAPBP, TARDBP, TASOR, TASOR2, TATDN2, TAX1BP1, TBC1D15, TBC1D9B, TBK1, TBL2, TBPL1, TCAF1, TCERG1, TCF4, TCFL5, TCIM, TCTA, TCTN3, TDG, TENM4, TENT5A, TERF1, TERF2, TEX2, TEX261, TFB2M, TFE3, TFG, TFRC, TGFB1I1, TGFBI, TGIF1, TGOLN2, THAP11, THAP12, THBS2, THOC2, THTPA, THUMPD1, THY1, TIA1, TIGAR, TIMM13, TIMM17A, TIMP2, TIMP3, TIPARP, TIPRL, TJP1, TJP2, TLCD3A, TM4SF1, TM9SF3, TMBIM1, TMBIM4, TMCO1, TMED2, TMED3, TMED5, TMED7, TMED9, TMEM100, TMEM106B, TMEM109, TMEM123, TMEM127, TMEM131, TMEM135, TMEM14A, TMEM165, TMEM168, TMEM176A, TMEM184B, TMEM230, TMEM248, TMEM255A, TMEM33, TMEM41B, TMEM43, TMEM47, TMEM50A, TMEM50B, TMEM70, TMEM87A, TMEM97, TMEM9B, TMOD1, TMT1A, TNFAIP6, TNFRSF21, TNIK, TNIP1, TNIP2, TNKS2, TNPO1, TNPO3, TNS3, TOB1, TOB2, TOMM20, TOMM70, TOP1, TOP2A, TOPBP1, TOPORS, TOR1A, TOR1AIP1, TOR1B, TP53BP2, TPCN1, TPD52, TPD52L2, TPGS2, TPM4, TPP1, TPP2, TPR, TPST1, TPST2, TPX2, TRAK2, TRAM1, TRIAP1, TRIB1, TRIB2, TRIM13, TRIM2, TRIM22, TRIM24, TRIM27, TRIM33, TRIM37, TRIM44, TRIM8, TRIM9, TRIOBP, TRPS1, TSC1, TSC22D3, TSEN34, TSFM, TSLIG3A, TSN, TSNAX, TSPAN12, TSPAN13, TSPAN14, TSPAN31, TSPAN6, TSPAN7, TSPYL1, TSPYL4, TSR2, TTC13, TTC19, TTC3, TTC4, TUBB2B, TUBB6, TUFM, TULP3, TUT7, TWF1, TXLNA, TXN2, TXNDC15, TXNIP, TXNL4A, TXNRD1, UBAC1, UBAP1, UBAP2, UBE2A, UBE2B, UBE2D2, UBE2D3, UBE2E3, UBE2G1, UBE2H, UBE2L3, UBE2L6, UBE2N, UBE2Q1, UBE2V2, UBE2W, UBE2Z, UBE3A, UBE3C, UBE4A, UBL3, UBN1, UBP1, UBR5, UFD1, UFL1, UFM1, UGDH, UNC119B, UNC13B, UNG, UPF3A, UPF3B, UQCC1, UQCRB, URI1, URM1, USF2, USO1, USP10, USP13, USP14, USP16, USP22, USP25, USP3, USP33, USP34, USP4, USP47, USP7, USP8, USP9X, UTP11, UTP14C, UXS1, VAMP3, VAPA, VAPB, VAT1, VCAM1, VCAN, VCP, VDAC1, VDAC3, VEGFA, VEZF1, VGLL4, VPS13C, VPS26A, VPS37B, VPS37C, VPS45, VPS4A, VPS4B, VPS52, WAC, WARS1, WASF1, WASF3, WASHC4, WASHC5, WBP11, WBP1L, WBP2, WDR1, WDR19, WDR26, WDR3, WDR41, WDR45B, WDR47, WDR7, WDR73, WDR82, WEE1, WFS1, WIPF2, WIPI1, WIPI2, WNK1, WNT5A, WSB1, WSB2, WSCD1, WTAP, WWC3, XBP1, XKR8, XPC, XPO1, XPO6, XRCC5, YARS1, YBX3, YEATS2, YES1, YIPF5, YIPF6, YKT6, YLPM1, YME1L1, YPEL5, YRDC, YTHDC1, YTHDF1, YTHDF2, YTHDF3, YWHAE, YWHAH, YY1, ZBTB11, ZBTB20, ZBTB35, ZBTB38, ZBTB5, ZC3H11A, ZC3H14, ZC3H7A, ZC3HAV1, ZCCHC10, ZCCHC8, ZDHHC14, ZDHHC6, ZDHHC7, ZEB1, ZFAND3, ZFAND5, ZFP36, ZFP36L1, ZFR, ZFYVE16, ZFYVE21, ZHX2, ZIC1, ZKSCAN1, ZMAT3, ZMIZ1, ZMPSTE24, ZMYM3, ZMYM4, ZMYND11, ZMYND8, ZNF106, ZNF12, ZNF140, ZNF146, ZNF148, ZNF189, ZNF195, ZNF207, ZNF22, ZNF226, ZNF263, ZNF266, ZNF274, ZNF292, ZNF302, ZNF331, ZNF395, ZNF410, ZNF43, ZNF532, ZNF544, ZNF562, ZNF580, ZNF587, ZNF606, ZNF611, ZNF665, ZNF706, ZNF83, ZNF91, ZSCAN18, ZWINT, ZZZ3
